Paper: PMC11832505
Gene lists read by software from the paper's tables and supplementary files (Rummagene). Names were converted to human gene symbols, whatever the organism studied; row order is not kept.

Column: fimmu-16-1496046.nxml-Table_2-ID; fimmu-16-1496046.nxml-Table_5-Gene; DataSheet2.csv--mRNA
Genes (5): CRH LEP PDK4 SPP1 SST

Column: DataSheet1.csv--x
Genes (573): ABCB1 ABCC1 ABCC2 ABCC4 ABCC5 ABCC8 ABCD1 ABCD3 ABCG2 ABHD6 ABL1 ACACA ACACB ACAD9 ACADM ACADVL ACAT1 ACE ACLY ACO1 ACO2 ACOT13 ACSF3 ACSL1 ACSL3 ACSL4 ACSS2 ACTG1 ADCY1 ADCY2 ADCY3 ADCY4 ADCY5 ADCY6 ADCY7 ADCY8 ADCY9 ADCYAP1 ADH1B ADIPOQ ADIPOR1 ADIPOR2 ADRA2A ADRA2B ADRA2C ADRB1 ADRB2 ADRB3 ADSL AGPAT2 AGRP AHCYL1 AHSG AIFM1 AK1 AK2 AKT1 AKT2 AKT3 ALB ALDH1A1 ALDOA ALDOC AMACR AMPD1 AMPD2 AMPD3 ANKRD23 APLN APOE APP AR ARG2 ASPSCR1 ASS1 ATF2 ATF3 ATF4 ATF6 ATM ATP1A1 ATP2A2 ATP5F1A ATP5F1E ATP5IF1 ATP5MC1 ATP5MF ATP5PD ATP5PO ATP6V1A BCAT1 BCAT2 BCL2 BCL3 BCR BDNF BGLAP BMAL1 BOLA3 BSCL2 C1QBP CA2 CA9 CAB39 CACNA1D CACNB2 CAD CAMK4 CAMKK2 CARTPT CAT CBS CCK CCL2 CD36 CD38 CDH1 CEBPA CEBPB CEBPD CFD CFL1 CHKA CHRM3 CIAO1 CIDEC CISD1 CISD2 CKB CKM CLOCK CLPP CNR1 CNR2 COASY COX4I1 COX5A COX7A2L CP CPOX CPT1A CPT2 CRAT CREB1 CRH CRTC1 CRTC2 CRTC3 CS CSN1S1 CTBP1 CTH CYCS CYP11A1 CYP17A1 CYP19A1 CYP2D6 DDHD1 DDIT3 DLAT DLD DLST DNAH8 DNASE1L1 DPYSL2 DYRK1B EDN1 EEF2 ENO1 ENO2 ENPP1 EP300 ESR1 ESRRA ESRRG ETFA F2 FAAH FABP1 FABP3 FABP4 FABP5 FAF2 FASN FBP1 FFAR1 FFAR4 FGF21 FH FNDC5 FOS FOXA2 FOXC2 FOXO1 FOXO3 FTO FXN G6PD GABPA GAD1 GAD2 GAL GALP GAPDH GCDH GCG GCGR GCK GCKR GFAP GFM2 GFPT1 GFPT2 GH1 GHRH GHRL GHSR GK GLA GLB1 GLDC GLP1R GLS GLS2 GLUD1 GLUD2 GLUL GMPS GNA11 GNA15 GNAI1 GNAI2 GNAS GNB1 GNB2 GNB3 GNB4 GNG7 GPI GPR50 GPX1 GSK3A GSK3B GSR GYS1 H6PD HADHA HADHB HCRT HDAC1 HGF HIF1A HK1 HK2 HMGCS1 HMGCS2 HMOX2 HNF4A HPRT1 HSD11B1 HSD17B10 HSF1 HSP90AA1 HSP90AB1 HSP90B1 HSPA4 HSPA8 HSPD1 HTT IAPP IBA57 IDH1 IDH2 IDO1 IGF1 IGF1R IGF2R IGFBP1 IGFBP2 IGFBP3 IGFBP7 IGFL2 IGFL3 IL6 IMMT INS INSR IP6K3 IQGAP1 IREB2 IRS1 IRS2 IRX3 ISCA1 ISCA2 ITPR1 ITPR2 ITPR3 KCNB1 KCNH2 KCNJ11 KLF5 KNG1 LBP LCN2 LDHA LDHC LEP LEPR LIAS LIPE LIPT2 LMNA LNPEP LONP1 LPIN1 LPL LSR LUC7L2 MAFA MAPK14 MAPT MARK1 MARK2 MB MBP MC3R MC4R MCHR1 MCHR2 MDH1 MDH2 ME2 MED1 MFN1 MFN2 MLX MLXIPL MPC1 MPO MSTN MT-ATP6 MT-CO1 MT-CO2 MTAP MTHFD1L MTHFR MTOR MTTP MYBBP1A MYC MYH7 NAMPT NCOA1 NDUFS1 NDUFS4 NELFB NEUROD1 NFU1 NLRX1 NME4 NMNAT1 NONO NPC1 NPPA NPPB NPY NQO1 NR1D1 NR1H2 NR1H4 NR1I2 NR1I3 NRF1 NTS NUAK2 ODC1 OGDH OGT OMA1 OPA1 OTC OTUD3 PANK1 PANK4 PARP1 PASK PC PCBP2 PCK1 PCK2 PCSK9 PDHA1 PDK1 PDK3 PDK4 PDP1 PDX1 PEX5 PFAS PFKFB2 PFKFB3 PFKL PFKP PGAM1 PGD PGK1 PGP PGRMC1 PHGDH PIK3C3 PIK3CA PIM3 PINK1 PKHD1 PKLR PKM PLA2G1B PLA2G2A PLIN1 PNPLA2 POLG POMC PPARA PPARD PPARG PPARGC1A PPARGC1B PPP2CA PPP2CB PPP2R1A PPP2R5D PPP3CA PPP3CC PPRC1 PRDX1 PRDX2 PRDX5 PRDX6 PRKAA1 PRKAA2 PRKAB1 PRKAB2 PRKACA PRKACB PRKACG PRKAG1 PRKAG2 PRKAG3 PRKAR1A PRKAR2A PRKAR2B PRKCA PRKN PRMT1 PTEN PTPN1 PYY RAP1A RETN RHOT2 RIPK3 RPS6KB1 RPS6KB2 RPTOR RXRA SAT1 SCAP SCD SCD5 SCO2 SDHA SDHAF2 SDHB SELENOM SGK1 SHMT1 SHMT2 SIK2 SIRT1 SIRT3 SIRT5 SLC13A5 SLC16A1 SLC17A5 SLC1A5 SLC22A1 SLC25A12 SLC25A20 SLC25A27 SLC25A3 SLC25A4 SLC25A5 SLC2A1 SLC2A2 SLC2A4 SLC34A2 SLC35B1 SLC38A1 SLC39A7 SLC3A2 SLC5A1 SLC5A2 SLC6A3 SLC7A11 SLC7A5 SMAD5 SNAP25 SNCA SOD1 SOD2 SPP1 SPX SQSTM1 SREBF1 SST ST3GAL4 STAT3 STK11 STX1A STXBP1 SYT5 TAFAZZIN TALDO1 TANGO2 TBC1D4 TF TFAM TFAP2B TFB1M TFB2M TFE3 TFEB TIGAR TKT TNF TNFRSF11B TOMM20 TP53 TPI1 TPP2 TRIM63 TRPV1 TSC2 TSPO TTR TUBA1A TUBA1B TUBB TXN TXN2 TXNIP TXNRD2 TYR UCHL1 UCP1 UCP2 UCP3 UGT1A1 UGT1A10 ULK1 VAMP2 VCP VDAC1 VHL VIM VIP VLDLR WFS1 XDH XYLB YAP1 ZNF202

Column: DataSheet2.csv--TF
Genes (38): AR CEBPA CEBPB CTCF EBF1 EGR1 EP300 ERG ESR1 ESRRA FOS FOXA1 FOXA2 GATA3 GATA4 GATA6 HNF4A HOXB13 JUNB JUND MITF MYB NANOG NR2F2 POU5F1 RAD21 REST RUNX1 RUNX1T1 SMARCA4 SMARCB1 SMC3 SNAI2 SPI1 STAG1 TCF7L2 USF1 ZNF384

Column: DataSheet4.csv--node2
Genes (29): BCCIP CSTF2 EIF4A3 ELAVL3 HDLBP HNRNPA1 HNRNPC HNRNPL HNRNPM HNRNPU IGF2BP1 IGF2BP3 LARP7 LIN28B MBNL2 OAS1 PRPF8 PTBP1 RBM7 RNPS1 RPS3 SND1 SRSF7 TIA1 TRA2A U2AF1 U2AF2 UPF1 YTHDC1
